Paper: PMC12663926 (part 3 of 8)
Gene lists read by software from the paper's tables and supplementary files (Rummagene). Names were converted to human gene symbols, whatever the organism studied; row order is not kept.

Column: NIHMS2135134-supplement-supplemental_dataset_5.xlsx-Dataset_S5-Unnamed_104
Genes (12): CHRDL1, CLMP, FLNC, IRF1, LMNB2, LOX, MGLL, S100A16, SGCA, STEAP1, TYMP, ZBTB20

Column: NIHMS2135134-supplement-supplemental_dataset_5.xlsx-Dataset_S5-Unnamed_105
Genes (12): DIO2, H4C3, LEPR, LXN, MAF, MMP1, NPM1, OSTC, PDLIM1, RBP5, SH2D1A, STAT3

Column: NIHMS2135134-supplement-supplemental_dataset_5.xlsx-Dataset_S5-Unnamed_106
Genes (12): BASP1, CKAP4, FLNA, IFIT2, KLF4, LGI4, MAFB, NUDT1, SERPING1, SLC16A12, SPON1, UGCG

Column: NIHMS2135134-supplement-supplemental_dataset_5.xlsx-Dataset_S5-Unnamed_107
Genes (12): ALDH9A1, ANXA2, BOC, C3, CLSPN, CST1, MXRA8, NFIB, RSRP1, SLC19A3, SRPX2, UTRN

Column: NIHMS2135134-supplement-supplemental_dataset_5.xlsx-Dataset_S5-Unnamed_108
Genes (12): CNTN3, FKBP10, FXYD1, GGT5, IRAG1, MIDN, MMP2, PLXDC1, SKA3, SLC1A2, SNCG, TMSB10

Column: NIHMS2135134-supplement-supplemental_dataset_5.xlsx-Dataset_S5-Unnamed_109
Genes (11): BNIP3L, CELF2, COMP, ESCO2, FN1, LDHA, OAS3, SLC2A4, SLIT3, SORT1, SPOCK1

Column: NIHMS2135134-supplement-supplemental_dataset_5.xlsx-Dataset_S5-Unnamed_110
Genes (12): CTSD, DCLK1, EDNRB, F2R, MTHFD2, PDLIM2, POC1A, PPA1, RPL12, SERP1, SLC7A4, TSC22D3

Column: NIHMS2135134-supplement-supplemental_dataset_5.xlsx-Dataset_S5-Unnamed_111
Genes (12): ABCA10, AOPEP, CCNL1, CD177, DNAJC9, EGR3, NFKBIA, NICOL1, OSMR, RPL9, SDC1, SLC8A1

Column: NIHMS2135134-supplement-supplemental_dataset_5.xlsx-Dataset_S5-Unnamed_112
Genes (12): ARHGAP24, ECT2, EPS8, LUM, MBP, PROCR, RHOB, RPS9, SLC6A6, SMOC1, THY1, VDR

Column: NIHMS2135134-supplement-supplemental_dataset_5.xlsx-Dataset_S5-Unnamed_113
Genes (12): AKAP9, BCAT1, CCN5, CISD1, CLMN, COLEC12, LSM4, RPL10A, SPAG17, SPON1, TMT1A, TNFSF4

Column: NIHMS2135134-supplement-supplemental_dataset_5.xlsx-Dataset_S5-Unnamed_114
Genes (12): BST2, CD82, DEK, F10, HSPA1B, HSPE1, MFAP4, MSANTD3, PDE5A, PLOD2, SPRR2F, ZFP36

Column: NIHMS2135134-supplement-supplemental_dataset_5.xlsx-Dataset_S5-Unnamed_115
Genes (12): DST, FRMD6, GPX4, HJURP, ITGA7, LSP1, MATN2, MSC, RPL3, RPS15, SSR3, STEAP4

Column: NIHMS2135134-supplement-supplemental_dataset_5.xlsx-Dataset_S5-Unnamed_116
Genes (12): ADAMTS2, F13A1, FABP4, GUK1, MGST3, PRNP, RASD1, RNF213, RPS19, SKA2, TCF7L1, TMSB10

Column: NIHMS2135134-supplement-supplemental_dataset_5.xlsx-Dataset_S5-Unnamed_117
Genes (12): ANXA2, ARHGAP11A, CAPZB, EMP3, GPBP1, HSPA2, MSRB3, NNMT, PLA2G2A, PRCP, RPS2, TEF

Column: NIHMS2135134-supplement-supplemental_dataset_5.xlsx-Dataset_S5-Unnamed_118
Genes (12): AKR1C3, CDKN1C, ECRG4, FHL5, GLT8D2, IGFBP3, KIFC1, LSAMP, NAMPT, NIBAN2, PSMA4, TNMD

Column: NIHMS2135134-supplement-supplemental_dataset_5.xlsx-Dataset_S5-Unnamed_119
Genes (12): ABLIM1, CD55, CILP2, DNAJB6, GDF10, GLT8D2, POSTN, RAD51AP1, RPL32, STOM, TCEA3, TNNT3

Column: NIHMS2135134-supplement-supplemental_dataset_5.xlsx-Dataset_S5-Unnamed_120
Genes (12): BTF3, CLEC11A, COL6A2, FAP, KCNAB1, KMT2A, MND1, PLIN2, STRA6, TNXB, UST, VEGFD

Column: NIHMS2135134-supplement-supplemental_dataset_5.xlsx-Dataset_S5-Unnamed_121
Genes (12): BHLHE40, CDKN2D, FGFR1, FHAD1, HRH2, ITGA5, LINGO1, LRRC15, OST4, PRDX6, TPSAB1, TWIST2

Column: NIHMS2135134-supplement-supplemental_dataset_5.xlsx-Dataset_S5-Unnamed_122
Genes (12): ANGPTL1, CDT1, CHL1, DAP, GLS, HCFC1R1, IFI27, MYL6, OGN, PGM1, SEMA4C, TPSB2

Column: NIHMS2135134-supplement-supplemental_dataset_5.xlsx-Dataset_S5-Unnamed_123
Genes (12): ARL6IP5, CCDC107, CCDC34, GASK1B, H2AZ1, IRF1, LGALS3BP, LIPG, PHPT1, RPL26, TRHDE, TSPO

Column: NIHMS2135134-supplement-supplemental_dataset_5.xlsx-Dataset_S5-Unnamed_124
Genes (12): ANXA1, BICC1, C1R, CREB3L1, HSP90AB1, KIF4A, MAPRE2, NOL3, SGCE, SOD2, SORCS2, VIPR1

Column: NIHMS2135134-supplement-supplemental_dataset_5.xlsx-Dataset_S5-Unnamed_125
Genes (12): CLK1, ETV7, FAM20A, MYDGF, OMD, PDLIM1, SCG2, SGCA, TNFSF13B, UHRF1, VEGFB, VIT

Column: NIHMS2135134-supplement-supplemental_dataset_5.xlsx-Dataset_S5-Unnamed_126
Genes (12): ANGPTL4, CALU, F2R, FRMD6, HCFC1R1, MMP19, NDC80, PLBD1, PPIB, RBPMS, RPL30, VSIG10L

Column: NIHMS2135134-supplement-supplemental_dataset_5.xlsx-Dataset_S5-Unnamed_127
Genes (12): CIT, DDAH2, FGF7, GOLGB1, MICALL2, NRGN, RPS5, SNED1, SOD2, TMSB10, VWF, ZNF395

Column: NIHMS2135134-supplement-supplemental_dataset_5.xlsx-Dataset_S5-Unnamed_128
Genes (12): ABCA9, ASAH1, COL15A1, FMO1, GOLM1, MCM7, POLR2H, RASL12, RSRC2, SH3BP5, TGFB1, WDR17

Column: NIHMS2135134-supplement-supplemental_dataset_5.xlsx-Dataset_S5-Unnamed_129
Genes (11): CCN5, CRIM1, FEN1, NRIP1, NRP2, NT5E, PDLIM4, PLK3, RPL14, RPL23, WNT11

Column: NIHMS2135134-supplement-supplemental_dataset_5.xlsx-Dataset_S5-Unnamed_130
Genes (12): ARL5B, BIN1, COL11A1, FSCN1, IFI44L, KPNA2, LRP1, PSAP, RASL11A, RIGI, RPL6, ZDHHC11

Column: NIHMS2135134-supplement-supplemental_dataset_5.xlsx-Dataset_S5-Unnamed_131
Genes (12): ANKRD12, BICC1, CDCA8, EIF1, FAM114A1, KCNMB1, LAPTM4A, LXN, MARCKS, PLAUR, PROS1, ZNF304

Column: NIHMS2135134-supplement-supplemental_dataset_5.xlsx-Dataset_S5-Unnamed_132
Genes (12): A2M, AOX1, ASH1L, BEND6, ETHE1, IGSF10, P3H4, SPDL1, STEAP1, TUBB, WDR1, ZNF839

Column: NIHMS2135134-supplement-supplemental_dataset_5.xlsx-Dataset_S5-Unnamed_133
Genes (11): ADH1C, AKAP1, CCDC85B, FNDC3B, GDF10, H1-1, INTS6, RPS16, SGCD, TIMP3, TMEM119

Column: NIHMS2135134-supplement-supplemental_dataset_5.xlsx-Dataset_S5-Unnamed_134
Genes (10): DDX5, DEPDC7, EMILIN2, NCOA7, NFASC, RGS2, RPL5, SLC3A2, SMCO4, UBE2S

Column: NIHMS2135134-supplement-supplemental_dataset_5.xlsx-Dataset_S5-Unnamed_135
Genes (11): CA12, CAP2, CELF2, GRIA3, KIF15, MXI1, NR4A2, P3H3, RACK1, TMEM176A, WNT11

Column: NIHMS2135134-supplement-supplemental_dataset_5.xlsx-Dataset_S5-Unnamed_136
Genes (11): CDCA5, HSD17B6, LOC102723407, LOXL1, MAT2A, MFAP2, OR51E1, PDE1A, PTGES, R3HCC1, SH3KBP1

Column: NIHMS2135134-supplement-supplemental_dataset_5.xlsx-Dataset_S5-Unnamed_137
Genes (11): C5orf15, COL6A3, CXCL13, KIF26B, NCAPD2, PDLIM4, PPL, RARRES1, RPS2, SH3BGRL, WAC

Column: NIHMS2135134-supplement-supplemental_dataset_5.xlsx-Dataset_S5-Unnamed_138
Genes (11): APOL6, C3, FAT4, LMAN1, LRRC10B, NXN, PPP1R14A, SRSF5, ST3GAL5, TCEAL7, TTK

Column: NIHMS2135134-supplement-supplemental_dataset_5.xlsx-Dataset_S5-Unnamed_139
Genes (11): ADAM33, BNC2, CENPX, COX4I2, CPE, CSF1, EIF4A2, EPSTI1, FNDC1, HSPA1A, REM1

Column: NIHMS2135134-supplement-supplemental_dataset_5.xlsx-Dataset_S5-Unnamed_140
Genes (11): BRD2, DDIT4, FBN1, KIF22, MGLL, NFKBIE, PDE3A, PODNL1, PTGFR, RBP1, SCARA5

Column: NIHMS2135134-supplement-supplemental_dataset_5.xlsx-Dataset_S5-Unnamed_141
Genes (11): CAVIN1, CH25H, FUS, GBP3, GFRA1, GLUL, IGFL2, LAMA5, ORC6, PDGFC, SERPINE1

Column: NIHMS2135134-supplement-supplemental_dataset_5.xlsx-Dataset_S5-Unnamed_142
Genes (11): ADAMTSL4, CEMIP, DCN, GINS2, LONP1, MMP14, PHYHD1, PLSCR1, SORBS3, SPEG, SRSF3

Column: NIHMS2135134-supplement-supplemental_dataset_5.xlsx-Dataset_S5-Unnamed_143
Genes (11): BASP1, COL6A3, DDX17, DNAJB1, NACA, PI16, PLPP4, RPL3, S100A6, SBSPON, SPC24

Column: NIHMS2135134-supplement-supplemental_dataset_5.xlsx-Dataset_S5-Unnamed_144
Genes (11): ABRACL, GPRC5A, IER2, MZT1, PDLIM5, PNRC1, PTGFRN, SLC2A3, SUSD5, SYNDIG1, TIMP3

Column: NIHMS2135134-supplement-supplemental_dataset_5.xlsx-Dataset_S5-Unnamed_145
Genes (10): AK2, CCN4, EGFR, FXYD5, H1-5, IMMP2L, KCNA5, MACF1, S100A16, TGFBR3

Column: NIHMS2135134-supplement-supplemental_dataset_5.xlsx-Dataset_S5-Unnamed_146
Genes (10): DHRS3, H3-3B, JCAD, LSM5, MEIS2, MYOCD, MZT2A, NMI, RAMP1, SH3BP5

Column: NIHMS2135134-supplement-supplemental_dataset_5.xlsx-Dataset_S5-Unnamed_147
Genes (11): AOX1, CALM2, ENC1, JMJD1C, KNSTRN, NFIX, P4HA3, PBX1, PDLIM7, RPS27L, YBX3

Column: NIHMS2135134-supplement-supplemental_dataset_5.xlsx-Dataset_S5-Unnamed_148
Genes (11): CLCN4, CREB3L1, GALNT5, GJA1, GUCY1A1, LRRFIP1, NID1, PHLDB2, SLC15A3, TUBB6, ZFP36

Column: NIHMS2135134-supplement-supplemental_dataset_5.xlsx-Dataset_S5-Unnamed_149
Genes (11): AGTRAP, ANGPT2, ATF3, CDKN2C, CHL1, DCXR, DNMT1, ITGA5, LOXL2, MAN1C1, TJP1

Column: NIHMS2135134-supplement-supplemental_dataset_5.xlsx-Dataset_S5-Unnamed_150
Genes (10): ADAM23, C1orf21, CACNA1H, CALCRL, HTRA1, IQGAP3, RBPJ, RGCC, RNF213, SPAG9

Column: NIHMS2135134-supplement-supplemental_dataset_5.xlsx-Dataset_S5-Unnamed_151
Genes (11): ADAM12, HELLS, HMCN1, NRIP2, PID1, RSRP1, SELENOM, SUGCT, TBCC, TPM4, ZFAND5

Column: NIHMS2135134-supplement-supplemental_dataset_5.xlsx-Dataset_S5-Unnamed_152
Genes (11): ACSL5, ADAM12, ADAMTS5, FRMD6, GBP1, HACD1, MAGED1, NFIA, PPP1R10, SNRPD1, TCEA1

Column: NIHMS2135134-supplement-supplemental_dataset_5.xlsx-Dataset_S5-Unnamed_153
Genes (10): CD47, CDKN1C, HS3ST3A1, ILF2, LPP, LTBP2, PRICKLE1, SYNPO, SYNPO2, TCP1

Column: NIHMS2135134-supplement-supplemental_dataset_5.xlsx-Dataset_S5-Unnamed_154
Genes (11): AKR1C1, ANPEP, ASF1B, C1QTNF1, IFFO1, ITGA3, PDIA3, SERF2, TCF25, TMEM176B, WNT2

Column: NIHMS2135134-supplement-supplemental_dataset_5.xlsx-Dataset_S5-Unnamed_155
Genes (11): ANTXR2, CALM3, CST2, GALNT15, GPR20, PPP1R10, PPP1R13L, RAMP1, RSAD2, TMEM45A, XAF1

Column: NIHMS2135134-supplement-supplemental_dataset_5.xlsx-Dataset_S5-Unnamed_156
Genes (10): ADAMTS2, BHLHE41, CD81, EIF5, FBN1, IGFBP5, NCAPG2, RPL19, TTLL7, ZFP36

Column: NIHMS2135134-supplement-supplemental_dataset_5.xlsx-Dataset_S5-Unnamed_157
Genes (11): ARHGAP29, CHPF, CKAP4, FAM20A, FOSB, GJA1, GXYLT2, IFITM2, INHBA, PKDCC, PPP1R15A

Column: NIHMS2135134-supplement-supplemental_dataset_5.xlsx-Dataset_S5-Unnamed_158
Genes (11): ABCA8, ARPC2, BCKDK, CRIM1, CTSH, FGL2, NCAPH, NREP, RPL13, TRA2B, TSHZ2

Column: NIHMS2135134-supplement-supplemental_dataset_5.xlsx-Dataset_S5-Unnamed_159
Genes (11): ABCA9, AURKA, DPP4, GABARAP, HDLBP, LDB3, PSMB8, RPS13, RUNX1, SERPINE1, SMS

Column: NIHMS2135134-supplement-supplemental_dataset_5.xlsx-Dataset_S5-Unnamed_160
Genes (11): ACOT7, ANXA2, ERRFI1, GABRB2, GPX1, IFNGR1, LRRC15, PCDH1, PRELP, SLC25A25, WDR54

Column: NIHMS2135134-supplement-supplemental_dataset_5.xlsx-Dataset_S5-Unnamed_161
Genes (11): ADAMTS5, ALDH1A3, CCL11, CDCA2, LMAN1, MBP, MOB2, MOCS1, PLAUR, TTC3, UBC

Column: NIHMS2135134-supplement-supplemental_dataset_5.xlsx-Dataset_S5-Unnamed_162
Genes (11): GSTM3, HLA-A, NKD2, NPY1R, OLFML3, RBPJ, RPL7, TCF19, UPP1, VEPH1, ZYX

Column: NIHMS2135134-supplement-supplemental_dataset_5.xlsx-Dataset_S5-Unnamed_163
Genes (11): ADAMTS12, ATP2B4, CFH, COL3A1, E2F1, HDLBP, PTGDS, RPL18A, SRSF10, TPT1, UBB

Column: NIHMS2135134-supplement-supplemental_dataset_5.xlsx-Dataset_S5-Unnamed_164
Genes (9): ANP32B, CCL5, HERC6, KRT8, MILR1, PLIN2, PROS1, RIN2, RPS27A

Column: NIHMS2135134-supplement-supplemental_dataset_5.xlsx-Dataset_S5-Unnamed_165
Genes (11): ARF4, BASP1, CD44, DDIT3, LTBP1, PRRX1, RPL6, SDF4, SLC1A7, SMS, TRAF1

Column: NIHMS2135134-supplement-supplemental_dataset_5.xlsx-Dataset_S5-Unnamed_166
Genes (10): APBB1IP, CDC45, CEBPD, HSPA1B, NTN4, P3H1, PGK1, PLXNC1, SULF2, TPM2

Column: NIHMS2135134-supplement-supplemental_dataset_5.xlsx-Dataset_S5-Unnamed_167
Genes (11): CCDC85B, CMTM3, CTSL, HSPA1A, LGALSL, LIPA, LMO4, MRPS6, NUCB2, S100A10, VIM

Column: NIHMS2135134-supplement-supplemental_dataset_5.xlsx-Dataset_S5-Unnamed_168
Genes (11): ADAMTS2, ARL6IP1, BCLAF1, CLMP, COL8A1, EPB41L3, FOXC1, HSP90AB1, MAB21L1, PPIC, SERPINE2

Column: NIHMS2135134-supplement-supplemental_dataset_5.xlsx-Dataset_S5-Unnamed_169
Genes (11): DKK2, ITIH5, LGALS1, LGI4, PPDPF, PPFIBP1, SLC39A14, SNTA1, SULF2, ZFHX4, ZFP36L1

Column: NIHMS2135134-supplement-supplemental_dataset_5.xlsx-Dataset_S5-Unnamed_170
Genes (11): ARRDC3, CTSC, NAP1L1, PDE5A, PLPP4, RPL13A, SEMA3C, SORBS1, TMEM158, TUBB4B, WARS1

Column: NIHMS2135134-supplement-supplemental_dataset_5.xlsx-Dataset_S5-Unnamed_171
Genes (11): ATRX, CILP, CLSTN3, COBLL1, CXCL1, CXCL13, HLA-B, NMB, SFRP4, SIVA1, SMIM3

Column: NIHMS2135134-supplement-supplemental_dataset_5.xlsx-Dataset_S5-Unnamed_172
Genes (10): DNAJA1, F2RL2, GAS1, MPZL1, NPC2, PERP, RHEB, SERPINI1, SH3PXD2A, SMCO4

Column: NIHMS2135134-supplement-supplemental_dataset_5.xlsx-Dataset_S5-Unnamed_173
Genes (10): ADAMTS1, EGLN3, MMP23B, MYOM1, PKMYT1, RAB31, RELB, RFNG, SLC24A2, SRSF2

Column: NIHMS2135134-supplement-supplemental_dataset_5.xlsx-Dataset_S5-Unnamed_174
Genes (10): CD82, CYB5A, FAH, IFI44, KANK2, PAPOLA, PPP1R15A, RPL36, SPAG5, WNT2

Column: NIHMS2135134-supplement-supplemental_dataset_5.xlsx-Dataset_S5-Unnamed_175
Genes (11): ANP32B, DTL, GFPT2, GPNMB, MAFF, MYL12A, PPM1L, SAMD9, UBE2D3, USP53, VKORC1

Column: NIHMS2135134-supplement-supplemental_dataset_5.xlsx-Dataset_S5-Unnamed_176
Genes (11): BTG2, C14orf132, CBX6, ENPP2, HSPA9, MT1A, MX2, PDPN, PGRMC2, PSMC3IP, TMEM45A

Column: NIHMS2135134-supplement-supplemental_dataset_5.xlsx-Dataset_S5-Unnamed_177
Genes (11): ACKR3, BRD2, DACT3, FANCI, FGF10, GCH1, GPX7, NAV1, SAP30, SF3B1, YBX1

Column: NIHMS2135134-supplement-supplemental_dataset_5.xlsx-Dataset_S5-Unnamed_178
Genes (11): APOL1, CASP4, DUSP1, GFPT2, HES4, NUAK1, PLIN2, RAD51, RNF144A, RPL21, RPS14

Column: NIHMS2135134-supplement-supplemental_dataset_5.xlsx-Dataset_S5-Unnamed_179
Genes (11): CPE, DAB2, EMILIN1, FIBIN, MT1M, NACA, NSD2, PLGRKT, SMPDL3A, SSC5D, TNS1

Column: NIHMS2135134-supplement-supplemental_dataset_5.xlsx-Dataset_S5-Unnamed_180
Genes (11): CD55, EHD2, HAS2, HSPB1, INAFM1, PHLDA3, PYCR1, RELN, RND3, SH3D19, TUBG1

Column: NIHMS2135134-supplement-supplemental_dataset_5.xlsx-Dataset_S5-Unnamed_181
Genes (9): BOD1L1, CIRBP, COMMD4, FAM241A, LAMP5, MXRA8, NINJ2, SASH1, SLC43A2

Column: NIHMS2135134-supplement-supplemental_dataset_5.xlsx-Dataset_S5-Unnamed_182
Genes (11): ARPC5, CD302, FNDC1, HEBP2, MIS18BP1, NALF1, PGAM1, PLAUR, RPL5, SPON2, THBS1

Column: NIHMS2135134-supplement-supplemental_dataset_5.xlsx-Dataset_S5-Unnamed_183
Genes (11): ATF4, BTG1, GEM, GREM1, LAMA2, MAD2L2, NEGR1, RPL24, RUNX1, SLC6A6, ST3GAL5

Column: NIHMS2135134-supplement-supplemental_dataset_5.xlsx-Dataset_S5-Unnamed_184
Genes (11): ANKRD29, C1QTNF3, C3orf80, FAM111B, HP1BP3, HSPA12B, PDLIM2, PLAC9, PSME2, RAP2A, SH3PXD2B

Column: NIHMS2135134-supplement-supplemental_dataset_5.xlsx-Dataset_S5-Unnamed_185
Genes (10): ACAN, CHAF1A, FADS3, GPI, ITM2B, KLF2, NTM, PLXNC1, PRTFDC1, WTAP

Column: NIHMS2135134-supplement-supplemental_dataset_5.xlsx-Dataset_S5-Unnamed_186
Genes (11): AKAP13, FRZB, GADD45G, GAS7, GPNMB, IDH2, NME4, PHGDH, PPIB, PSIP1, SLC16A3

Column: NIHMS2135134-supplement-supplemental_dataset_5.xlsx-Dataset_S5-Unnamed_187
Genes (10): CHD9, EFEMP1, HSPA2, LGALS3, PYCARD, RPA3, RPL38, SFRP2, SYTL2, TMED3

Column: NIHMS2135134-supplement-supplemental_dataset_5.xlsx-Dataset_S5-Unnamed_188
Genes (10): AHCYL1, ENC1, GFPT2, IL11RA, LRP1, MCM4, NPNT, PTN, RPS3A, SRPX2

Column: NIHMS2135134-supplement-supplemental_dataset_5.xlsx-Dataset_S5-Unnamed_189
Genes (10): ADAMTS12, ANGPTL2, CLIC2, FOXC2, FST, H2AJ, LAP3, PFKL, SNRNP70, SNRPB

Column: NIHMS2135134-supplement-supplemental_dataset_5.xlsx-Dataset_S5-Unnamed_190
Genes (11): ENG, FBXO5, FKBP8, HMCN1, HSDL2, KIAA0930, PGAM1, RAI14, RPS20, SCAF11, ZFHX4

Column: NIHMS2135134-supplement-supplemental_dataset_5.xlsx-Dataset_S5-Unnamed_191
Genes (11): ADM, APOL3, APOLD1, BLVRB, DDIT4, EIF1B, FOS, MYH10, NOVA1, PFN1, SVEP1

Column: NIHMS2135134-supplement-supplemental_dataset_5.xlsx-Dataset_S5-Unnamed_192
Genes (10): CKS2, CYS1, DDX21, ECM1, ENO1, FRMD4A, MT2A, PDPN, PTMS, RPS10

Column: NIHMS2135134-supplement-supplemental_dataset_5.xlsx-Dataset_S5-Unnamed_193
Genes (11): BRCA2, CRISPLD2, DNM1, HSPB1, ITGA11, PRKAR1A, PSAP, RPL7A, RPS26, SLC44A1, SP110

Column: NIHMS2135134-supplement-supplemental_dataset_5.xlsx-Dataset_S5-Unnamed_194
Genes (11): AZIN2, DYNC2I2, EEF1D, GAREM1, IRF7, PLAAT3, PRDX4, SOCS3, TDRD10, TIPARP, TPM1

Column: NIHMS2135134-supplement-supplemental_dataset_5.xlsx-Dataset_S5-Unnamed_195
Genes (11): ADAMTS4, BICC1, EIF4A2, GAPDH, LACTB, LTBP2, MFSD12, NFIB, NICOL1, SLIT3, TBX3

Column: NIHMS2135134-supplement-supplemental_dataset_5.xlsx-Dataset_S5-Unnamed_196
Genes (11): AHNAK2, BASP1, CIP2A, EIF5A, ENPP6, FGFR1, HTRA3, NEURL1B, PCDH18, RPL10A, SLMAP

Column: NIHMS2135134-supplement-supplemental_dataset_5.xlsx-Dataset_S5-Unnamed_197
Genes (11): ATAD5, CAV1, HAPLN3, HEY2, HTRA3, MAPK7, MICAL2, PNN, RCN3, SESN3, SLC16A1

Column: NIHMS2135134-supplement-supplemental_dataset_5.xlsx-Dataset_S5-Unnamed_198
Genes (11): ABTB1, ARID4B, CCDC71L, FGFR1, GRAMD1A, HMGN1, MICALL2, NUPR1, PRRG3, RCN1, SMYD3

Column: NIHMS2135134-supplement-supplemental_dataset_5.xlsx-Dataset_S5-Unnamed_199
Genes (10): COL6A1, INPP4B, LMCD1, MED10, OAF, RGS16, SGCE, TANC2, TUBA1C, YBX1

Column: NIHMS2135134-supplement-supplemental_dataset_5.xlsx-Dataset_S5-Unnamed_200
Genes (11): ATOX1, CELF2, CSPG4, EIF4B, GOLGA4, MRPL41, RAD21, RTN4, S100A11, SPOCK1, VKORC1

Column: NIHMS2135134-supplement-supplemental_dataset_5.xlsx-Dataset_S5-Unnamed_201
Genes (11): BPTF, ENPP1, F10, LPAR4, NUB1, PSRC1, RUNX1T1, SBDS, SEC61B, SEC62, THUMPD2

Column: NIHMS2135134-supplement-supplemental_dataset_5.xlsx-Dataset_S5-Unnamed_202
Genes (11): ASPN, BMP4, GPR4, MZT2B, PHPT1, RBM25, SCARA3, SMYD3, SPON2, TCEAL3, TNIP1

Column: NIHMS2135134-supplement-supplemental_dataset_5.xlsx-Dataset_S5-Unnamed_203
Genes (11): ATF3, BTF3, CPEB1, FAM114A1, MAZ, NASP, PNISR, PRDX4, RBPMS2, RNF114, VAT1

Column: NIHMS2135134-supplement-supplemental_dataset_5.xlsx-Dataset_S5-Unnamed_204
Genes (11): ADISSP, AP2S1, ARHGAP28, ETS2, ID2, LMAN1, PRDX4, PRRC2C, RETREG1, S100A11, SPOCK1

Column: NIHMS2135134-supplement-supplemental_dataset_5.xlsx-Dataset_S5-Unnamed_205
Genes (10): ATP5F1D, CDK18, IRF8, MCM3, PLXDC2, RPL26, RPS12, SERPINF1, TMEM158, TPST1

Column: NIHMS2135134-supplement-supplemental_dataset_5.xlsx-Dataset_S5-Unnamed_206
Genes (11): ALX4, CLIC6, COL6A3, FKBP9, GMNN, GUCY1A2, MAP4K4, MME, MOXD1, RPL7, SELENOW

Column: NIHMS2135134-supplement-supplemental_dataset_5.xlsx-Dataset_S5-Unnamed_207
Genes (11): ANG, ATP6V0D1, DDX5, FAU, FBN1, FBXO32, HINT1, HSPB6, PKM, SLC7A7, TNXB

Column: NIHMS2135134-supplement-supplemental_dataset_5.xlsx-Dataset_S5-Unnamed_208
Genes (11): ADAMTS10, ARHGAP29, ARL4C, AZIN2, CPQ, FTL, HSPA5, PKM, RPS24, STEAP2, TIMP2

Column: NIHMS2135134-supplement-supplemental_dataset_5.xlsx-Dataset_S5-Unnamed_209
Genes (10): BGN, FGFR1, KLK4, KMT2E, NOX4, RPS11, RSL1D1, SACK1D, THY1, TIPE3

Column: NIHMS2135134-supplement-supplemental_dataset_5.xlsx-Dataset_S5-Unnamed_210
Genes (11): CADPS, CD63, FZD1, H1-0, HLA-E, MICAL1, MYBL1, MYLIP, NOLC1, TGFB1I1, XG

Column: NIHMS2135134-supplement-supplemental_dataset_5.xlsx-Dataset_S5-Unnamed_211
Genes (11): DMPK, EIF5A, IFNGR2, IRS2, JTB, KLF6, LMCD1, MT-ND3, PCYOX1, SSR2, ST13

Column: NIHMS2135134-supplement-supplemental_dataset_5.xlsx-Dataset_S5-Unnamed_212
Genes (11): CD9, CFLAR, CIRBP, CTSB, DNM1, FAIM2, LOXL1, SELENOM, SNRPG, TNFAIP6, UBXN1

Column: NIHMS2135134-supplement-supplemental_dataset_5.xlsx-Dataset_S5-Unnamed_213
Genes (11): ANAPC11, BHLHE22, FGD6, FRY, GSTO1, IL1R1, ISCU, PAMR1, RBMX, SERPINH1, YIF1A

Column: NIHMS2135134-supplement-supplemental_dataset_5.xlsx-Dataset_S5-Unnamed_214
Genes (10): CD302, CDKN1A, CHCHD10, CHEK1, EFHD2, FHL2, NXN, RPL22, SMPDL3A, WTAP

Column: NIHMS2135134-supplement-supplemental_dataset_5.xlsx-Dataset_S5-Unnamed_215
Genes (10): ABCA10, AHNAK2, DDX39A, DKK3, FKBP1A, PALM, PLAUR, SERPING1, STEAP2, TNFAIP2

Column: NIHMS2135134-supplement-supplemental_dataset_5.xlsx-Dataset_S5-Unnamed_216
Genes (10): AHNAK2, ANGPT1, B4GALT2, BRCA1, CHIC2, CLIC4, CRYBG3, GUK1, KLF2, ZC3HAV1

Column: NIHMS2135134-supplement-supplemental_dataset_5.xlsx-Dataset_S5-Unnamed_217
Genes (10): ALDH1A3, ARID5A, CKS1B, EFEMP2, HTRA1, LMO4, MCM10, NTM, OSTC, RHOD

Column: NIHMS2135134-supplement-supplemental_dataset_5.xlsx-Dataset_S5-Unnamed_218
Genes (10): ANGPTL2, C1R, CCDC18, COXFA4, LOXL2, LPAR1, P4HA2, PLP1, RPS3A, STRA6

Column: NIHMS2135134-supplement-supplemental_dataset_5.xlsx-Dataset_S5-Unnamed_219
Genes (10): ARL4C, CDO1, CFAP36, CHD9, RPL34, STAT1, STAT2, TLN1, TMEM119, VIM

Column: NIHMS2135134-supplement-supplemental_dataset_5.xlsx-Dataset_S5-Unnamed_220
Genes (10): ARL6IP1, CDKN2A, COX8A, CPM, DRP2, DYNLT1, LTBP4, RPS26, SLC38A2, STING1

Column: NIHMS2135134-supplement-supplemental_dataset_5.xlsx-Dataset_S5-Unnamed_221
Genes (10): AGTRAP, FIBIN, GALNT10, MMP19, MRTFB, PGP, RGMA, RPS8, TNRC6B, TRNP1

Column: NIHMS2135134-supplement-supplemental_dataset_5.xlsx-Dataset_S5-Unnamed_222
Genes (9): BCAT1, CCN1, GRK5, HSD3B7, PLS3, PRELID1, ROR2, RPL26, TPM3

Column: NIHMS2135134-supplement-supplemental_dataset_5.xlsx-Dataset_S5-Unnamed_223
Genes (10): ADRA2A, CANX, CD68, FGD6, FLOT1, GULP1, GYPC, MCM5, PTGFRN, SAT1

Column: NIHMS2135134-supplement-supplemental_dataset_5.xlsx-Dataset_S5-Unnamed_224
Genes (10): AP2S1, CBX5, CYLD, FKBP14, GJB2, ISM1, PDGFD, PMP22, RRAD, TGFBI

Column: NIHMS2135134-supplement-supplemental_dataset_5.xlsx-Dataset_S5-Unnamed_225
Genes (10): COL14A1, COL6A6, GPX1, LRR1, PIM1, RPL32, SGK1, SRPX, TCEAL4, TMED9

Column: NIHMS2135134-supplement-supplemental_dataset_5.xlsx-Dataset_S5-Unnamed_226
Genes (9): ADAMTS9, CD248, FAM241A, FMOD, MMP24OS, PARP14, PIM3, PPP1R14B, SEMA5A

Column: NIHMS2135134-supplement-supplemental_dataset_5.xlsx-Dataset_S5-Unnamed_227
Genes (10): CD68, COTL1, DAAM1, FOXS1, GAS2L3, LAMC3, LMCD1, NBL1, NPC2, SLC6A6

Column: NIHMS2135134-supplement-supplemental_dataset_5.xlsx-Dataset_S5-Unnamed_228
Genes (10): AKAP12, COX7A2L, DNAJC1, LAMB1, OMD, PHGDH, PRRX2, ROCK2, SAT1, TIMP2

Column: NIHMS2135134-supplement-supplemental_dataset_5.xlsx-Dataset_S5-Unnamed_229
Genes (10): ADAM12, CCDC71L, CDCA4, GPC6, HIP1, IGFBP6, MDFI, MTHFD2, SMIM14, TOMM20

Column: NIHMS2135134-supplement-supplemental_dataset_5.xlsx-Dataset_S5-Unnamed_230
Genes (10): CENPO, CLDN11, COX7A2, CRYAB, CRYL1, EVA1A, MTDH, PIK3R3, S100A6, UAP1

Column: NIHMS2135134-supplement-supplemental_dataset_5.xlsx-Dataset_S5-Unnamed_231
Genes (10): CAVIN1, COL15A1, IFITM1, LAYN, LRRC59, MXRA5, NICOL1, RRBP1, TMBIM4, TSPAN4

Column: NIHMS2135134-supplement-supplemental_dataset_5.xlsx-Dataset_S5-Unnamed_232
Genes (10): ANGPTL1, BDKRB2, HERC5, MARCKS, P4HA2, PDGFD, PKD1L2, PLOD1, TUBA1C, USP1

Column: NIHMS2135134-supplement-supplemental_dataset_5.xlsx-Dataset_S5-Unnamed_233
Genes (10): CMTM3, DPP7, FTL, GUCY1B1, LAMB1, LSM3, PXDN, RBPMS, SLC26A5, SLC7A8

Column: NIHMS2135134-supplement-supplemental_dataset_5.xlsx-Dataset_S5-Unnamed_234
Genes (10): CCN4, CD63, EPAS1, HM13, HNRNPR, IGFBP6, MRPL51, MTUS1, NEURL1B, SPON2

Column: NIHMS2135134-supplement-supplemental_dataset_5.xlsx-Dataset_S5-Unnamed_235
Genes (9): CDKN1A, EVL, IFI16, KPNB1, PDK4, PERP, RSPO1, SLC25A3, TSHZ2

Column: NIHMS2135134-supplement-supplemental_dataset_5.xlsx-Dataset_S5-Unnamed_236
Genes (9): BTG2, CAPZB, CBX3, CNPY2, ETV1, GAS7, MITF, NUCLEOLIN, RPL35

Column: NIHMS2135134-supplement-supplemental_dataset_5.xlsx-Dataset_S5-Unnamed_237
Genes (10): BARD1, CALD1, CAMK2G, CEBPD, CLDN15, GPC1, IGF1, PLP2, RSL1D1, RSPO3

Column: NIHMS2135134-supplement-supplemental_dataset_5.xlsx-Dataset_S5-Unnamed_238
Genes (10): AGTR1, BASP1, CALU, FSTL1, HNRNPH3, ILK, N4BP2L2, PPIF, PTN, SEC31A

Column: NIHMS2135134-supplement-supplemental_dataset_5.xlsx-Dataset_S5-Unnamed_239
Genes (10): APOD, BEX3, DDX3X, DNPH1, GLT8D1, KCTD11, MCUB, PPP1CA, RRBP1, TPPP3

Column: NIHMS2135134-supplement-supplemental_dataset_5.xlsx-Dataset_S5-Unnamed_240
Genes (10): ADAMTS16, ADAP2, CBR3, COL3A1, FBLN1, RABAC1, TACC1, TAF1D, TMSB15A, UBE2L6

Column: NIHMS2135134-supplement-supplemental_dataset_5.xlsx-Dataset_S5-Unnamed_241
Genes (10): CCL2, HEXA, PDLIM3, PRELP, RAC1, RPL39L, SEMA5A, SERPINE2, SLC39A13, UBA52

Column: NIHMS2135134-supplement-supplemental_dataset_5.xlsx-Dataset_S5-Unnamed_242
Genes (10): ALDH1L2, ANPEP, CDH11, EIF3E, GLIPR1, PGRMC1, PLP2, RASGRP2, RPL36AL, VCAN

Column: NIHMS2135134-supplement-supplemental_dataset_5.xlsx-Dataset_S5-Unnamed_243
Genes (10): CAPZB, CYP11A1, GRINA, IL6ST, PDK4, PERP, PPIA, RPL35A, SCG5, THYN1

Column: NIHMS2135134-supplement-supplemental_dataset_5.xlsx-Dataset_S5-Unnamed_244
Genes (10): APLP2, CYP20A1, EZH2, GPR68, LMO7, MARVELD1, NNMT, RAB32, RPL41, SRPX2

Column: NIHMS2135134-supplement-supplemental_dataset_5.xlsx-Dataset_S5-Unnamed_245
Genes (10): ADH1C, COL27A1, CXCL2, FKBP11, HOPX, KDELR1, MLEC, MTCH1, RHOB, SLC1A3

Column: NIHMS2135134-supplement-supplemental_dataset_5.xlsx-Dataset_S5-Unnamed_246
Genes (9): DEPTOR, METRNL, MMP11, NOX4, OLFML2A, PRELID1, RIPK2, SLC7A2, SLC8A1

Column: NIHMS2135134-supplement-supplemental_dataset_5.xlsx-Dataset_S5-Unnamed_247
Genes (10): CCT5, CLIC2, ISLR, KRT10, RCSD1, RHOU, RPS15A, SERTAD1, TMEM50A, TP53I13

Column: NIHMS2135134-supplement-supplemental_dataset_5.xlsx-Dataset_S5-Unnamed_248
Genes (10): CALU, COL4A3, FAP, FLNB, FXYD1, IFNGR1, LRRC17, NPPC, PABPC1, SERPINF1

Column: NIHMS2135134-supplement-supplemental_dataset_5.xlsx-Dataset_S5-Unnamed_249
Genes (10): AP2S1, C5orf46, CD81, DDX60L, FBLIM1, GPC3, HACD4, LAMB1, MNS1, RERG

Column: NIHMS2135134-supplement-supplemental_dataset_5.xlsx-Dataset_S5-Unnamed_250
Genes (10): BICC1, CABIN1, CTSF, CTSK, DPYSL3, EGR1, ESD, INTS6, PCSK5, PSMD2

Column: NIHMS2135134-supplement-supplemental_dataset_5.xlsx-Dataset_S5-Unnamed_251
Genes (9): ABHD14A, ANKRD10, IL34, PARPBP, PODN, RORA, STK17A, TCN2, TMEM38B

Column: NIHMS2135134-supplement-supplemental_dataset_5.xlsx-Dataset_S5-Unnamed_252
Genes (10): ANKH, ANKRD35, C12orf75, C1QTNF6, FOSB, GJA1, GJC1, H4C3, PFDN5, PLEC

Column: NIHMS2135134-supplement-supplemental_dataset_5.xlsx-Dataset_S5-Unnamed_253
Genes (10): ATP5F1E, BEX4, CYP1B1, IL1R1, MAP7D3, MIDN, PTK7, RFC4, VDAC2, ZNF385B

Column: NIHMS2135134-supplement-supplemental_dataset_5.xlsx-Dataset_S5-Unnamed_254
Genes (10): APOL6, ASPH, CDC42EP5, CNTN1, IRF1, KLK1, P4HB, RPS7, SDF2L1, TCF7L2

Column: NIHMS2135134-supplement-supplemental_dataset_5.xlsx-Dataset_S5-Unnamed_255
Genes (10): ADD3, ALYREF, FILIP1L, GAS7, NEU1, NHERF2, PLIN2, PRDX5, SULF2, TP53I13

Column: NIHMS2135134-supplement-supplemental_dataset_5.xlsx-Dataset_S5-Unnamed_256
Genes (10): ARPC5L, C12orf75, C17orf58, CDKN2B, CMIP, FABP5, NBEAL1, ROR2, SEZ6L2, SLC25A28

Column: NIHMS2135134-supplement-supplemental_dataset_5.xlsx-Dataset_S5-Unnamed_257
Genes (9): APOC1, CYBRD1, DAD1, FAM133B, GSTO1, PTK7, RABGAP1, TAP2, TMSB4X

Column: NIHMS2135134-supplement-supplemental_dataset_5.xlsx-Dataset_S5-Unnamed_258
Genes (10): C1S, COL1A1, DAP, FMO1, PLIN3, PRR5, RGCC, RPLP0, SLC25A4, TPM2

Column: NIHMS2135134-supplement-supplemental_dataset_5.xlsx-Dataset_S5-Unnamed_259
Genes (10): ABRACL, CDO1, F10, HIGD1B, PCF11, PDLIM4, PLAGL1, RPS4X, RUVBL2, SERPINH1
